Paper: PMC11832170
Gene lists read by software from the paper's tables and supplementary files (Rummagene). Names were converted to human gene symbols, whatever the organism studied; row order is not kept.

Column: elife-95952-supp4.xlsx-Results-Profile_compounds_in_Jurkat_lysate
Genes (145): AAK1 AGK AKT1 ARAF ATM ATR AURKB BLK BMP2K CASK CDK10 CDK11A CDK12 CDK15 CDK16 CDK17 CDK2 CDK20 CDK4 CDK5 CDK6 CDK7 CDK9 CHEK1 CHEK2 CLK1 CLK2 CLK3 CSK CSNK1A1 CSNK1G2 DCLK2 DGKA DGKH DYRK1A EIF2AK1 EIF2AK2 EIF2AK3 ERN1 FAM20B FER FGR GAK GCK GRK2 GSK3A GSK3B ILK IRAK1 IRAK4 ITK ITPK1 LATS1 LATS2 LCK MAP2K1 MAP2K2 MAP2K3 MAP2K4 MAP2K5 MAP2K6 MAP2K7 MAP3K1 MAP3K11 MAP3K2 MAP3K20 MAP3K21 MAP3K3 MAP3K4 MAP3K5 MAP3K9 MAP4K1 MAP4K3 MAP4K5 MAPKAPK3 MARK2 MARK3 MARK4 MAST3 MAST4 MASTL MELK MLKL MST1 MTOR NEK1 NEK2 NEK3 NEK4 NEK7 NEK8 NEK9 NLK PAK2 PAN3 PDK1 PI4K2B PI4KB PIK3C2B PIK3C3 PIK3CA PIK3CB PIK3CD PIK3CG PIKFYVE PIP4K2A PIP4K2B PIP4K2C PKD2 PKN1 PKN2 PLK1 PRKDC PTK2 PTK2B RAF1 RIPK3 ROCK1 RPS6KB2 SBK1 SGK3 SIK3 SLK SMG1 SNRK SRPK1 SRPK2 STK10 STK11 STK17A STK24 STK3 STK32C STK33 STK38L SYK TAOK2 TBK1 TLK1 TLK2 TNK2 ULK1 ULK3 VRK2 ZAP70
